Paper: PMC7806878
Source: Rummagene, which extracts columns of genes from supplementary tables. Genes are given as human symbols even where the study used another organism, and not in the table's order.

Column: 41598_2020_80682_MOESM2_ESM.xlsx-Supplementary_Table_1-Human_genes
Caption: regeneration, and development, we identified all genes in the M. lignano genome-guided transcriptome assembly Mlig_3_7_DV**1**  Supplementary Table 1
Genes (124): USB1, MINDY1, CIMIP2B, CFAP206, HROB, SANBR, SPMIP4, CFAP20DC, CIAO2B, C2orf76, C22orf39, CFAP54, TMEM258, PLGRKT, CFAP68, MICOS10, ERMARD, ERICH3, KIAA1958, SPMAP1, MATCAP1, LKAAEAR1, C10orf53, ADISSP, KICS2, BORCS6, STRIP1, MINDY3, NWD2, FAM177A1, C2orf69, CFAP95, COA8, CZIB, CYRIB, CFAP299, EOGT, FAM161B, SMIM15, SPMIP10, SDHAF4, FAM32A, CIMIP2C, C22orf23, TSLIG3A, C19orf44, CFAP96, C14orf119, KATNIP, CFAP300, DCPH1, TEDC1, FAM114A2, ARMH3, TRAPPC13, SAYSD1, FAM221A, CFAP20, KIAA2013, MYDGF, C12orf56, FAM151B, SINHCAF, HPF1, BKGD, C15orf40, TBATA, FAM149B1, TCAIM, CCDC170, SPMIP7, CFAP90, EMC1, C10orf67, FERRY3, C15orf61, CCDC169, PHAF1, TSR3, HGH1, PIERCE1, KXD1, HIKESHI, C5orf34, CFAP77, EMC7, CFAP298, TIMM29, MINDY4, DNAAF3, CIP2A, UVSSA, C5orf22, ERICH6, SPRING1, CFAP61, GSKIP, FAM76B, C2orf81, C9orf72, SMIM8, TIMCC, CNOT11, AAMDC, C18orf32, C8orf82, UFL1, FAM221B, C1orf50, CFAP276, FIRRM, SLC52A3, FAM194C, BBOF1, MYG1, CCDC180, FAM47C, C16orf89, KIAA0825, KIAA0930, SMIM14, TMEM243, C7orf25, MIMS1
